Paper: PMC9491529
Gene lists read by software from the paper's tables and supplementary files (Rummagene). Names were converted to human gene symbols, whatever the organism studied; row order is not kept.

Column: ppat.1010835.s008.xlsx-Annotation-293T_vRNPs-Gene_Symbol
Caption: regulation of translation, regulation of mRNA processing, and ribosome biogenesis (Fig 1D and 1E; **S2 Table**)  Gene ontology and pathway enrichment analysis.(XLSX)  Click here for additional data file
Genes (525): PAWR, SNRPF, GSTP1, SRSF10, PHOX2B, PUF60, RPS6, CDC5L, YBX3, MRPL43, CPSF4, CKB, NOP53, PPP1R12A, TUBA1C, ZFR, NOP58, PHF6, RPL18, ALYREF, LARP4, HNRNPA3, NIFK, UBA52, PPP1CB, TRIM27, RPS17, ATP5F1B, ATP2A2, CCT3, RPL22L1, HSPA5, H1-10, RPL17, SLC25A3, DDX17, CCT8, FAM120A, THRAP3, TUBB, MRPL37, TEX10, PCBP2, CASC3, RPL4, TUFM, THOC1, H1-5, DDB1, EDC4, RNPS1, H1-4, RPL21, MYH10, RPLP2, RPS2, RPL36, CCT5, CAND1, ABCD3, HNRNPUL2, ACTB, MPRIP, XPNPEP3, RPS9, HNRNPF, RBMX, SF3B3, ZC3HAV1, STAU1, ZNF346, TUBB4B, HNRNPAB, RPS26, SNRPA, LIG3, UPF1, RPL10L, HNRNPH2, HSP90B1, NKAP, BYSL, HELZ, SF3B2, PURA, RPS13, LSM12, TARDBP, RPS15, SPOUT1, HNRNPC, DYNC1I2, RPSA, VIM, SNRPD3, PELP1, ZC3H11A, DDX3X, IGF2BP2, TOP2B, BCS1L, DSG1, LIMA1, SNRPA1, PABPC4, FBL, YTHDC1, XRCC1, ELAVL1, TUBA1A, RRP9, RPL35, UACA, RPS18, H2BC13, HBB, RALY, SAP18, MACROH2A1, MYO1C, THOC2, RPS23, LIN28B, ARPC5L, RPL14, LTV1, XRCC5, HNRNPA0, TRA2A, ATXN2L, SNRNP70, TIMM50, H2AC20, SRRM2, PRPF8, SLC25A5, HNRNPA2B1, RPL26, PSIP1, RBM4, CTPS1, LTF, PARP1, HSPA8, MRPS9, DBN1, CPSF2, RPS15A, SNRNP200, DDX39B, PSMC2, RPS12, EIF2S3, DNAJA3, YBX1, ATAD3A, GTPBP4, HSP90AB1, MRPS27, NAA50, ERH, KIF23, LUC7L2, RPL19, CRBN, GAPDH, MRPL44, PHB2, PRDX2, NHP2, LDHA, TCP1, SSBP1, AMOT, RPS19, MRPS35, ACTR3, RPL11, DDX18, LARP7, YLPM1, STAU2, SLC25A11, THOC3, EMD, ADAR, HNRNPM, RNASE7, NCBP2, PPP1CC, RPL23A, ILF2, NCBP3, SLTM, TRA2B, SRSF7, NOP56, RPL7, EXOSC6, RPL24, GNL3, USP10, RPL31, G3BP2, MTDH, CORO1C, MYBBP1A, PCMT1, FUS, YWHAE, TUBA1B, PNN, KPNA6, H2BC21, DAZAP1, MDK, PABPN1, SMU1, SFXN1, RAB1B, MRPS7, EEF1A2, TPM1, ACSL3, MRPL15, TPM3, TBL2, NUFIP2, MRPL23, CLTC, EEF1G, ANXA2, MRPS18B, EIF4A3, TARBP2, XRCC6, NPM1, RPS24, SART1, PCNA, DDX41, SSR3, RPL36AL, CCAR2, H2AJ, YWHAZ, RBBP7, H3C14, MYH14, NCBP1, H4C9, HNRNPD, SERBP1, SRSF1, FOXR2, EEF2, RPS27, SPECC1L, PPAN, ARPC2, SSB, LYZ, HSPD1, DSP, MYH9, ZNF592, RAB7A, DDX21, EXOSC9, CTCF, HNRNPK, H1-2, CAPRIN1, ACAT1, LUC7L3, SAFB2, IGF2BP1, CAPZB, PPIG, RPS3A, RPS7, TFCP2, CAT, RPL10, SLC25A13, COIL, TSSK4, EIF4A1, PRPF4, IGF2BP3, RPS8, MRPL40, CTTN, HNRNPA1, MOV10, PGAM5, RAN, RPL27, ACTG1, FIP1L1, G3BP1, PIP, RBM28, HNRNPL, NUCLEOLIN, PTCD3, TMPO, RPL27A, PABPC1, SNRPD1, MEPCE, MRPL4, RTCB, RBM6, KLHL22, RPL18A, ZCCHC3, RCC2, PRDX1, RACGAP1, RRP8, H2AC14, RPS27A, SRPK1, CHTOP, RPS20, RPL30, CBX5, RPS14, BCLAF1, DCD, RPS4X, RBM39, ZC3H14, PPIA, FXR2, CPSF1, RBM15, EXOSC5, DARS1, MRPS25, RRS1, PTBP1, RPS25, TRMT1L, RPS5, RPL5, BCAS2, LARP4B, HNRNPU, KHSRP, SRSF6, S100A8, RBM25, MRPS23, RPLP1, RACK1, FTHL17, FTSJ3, NONO, ATXN2, ILF3, BOP1, IARS1, RBM14, RRP1B, CBR1, ACIN1, RPL37A, FXR1, NKAPL, PCBP1, H2BC5, H1-3, RBM3, GRN, JUP, HSP90AA1, MAGOHB, EFTUD2, XRN2, EEF1AKMT1, HMGB1, EXOSC7, THOC6, SFPQ, DKC1, RPL28, DHX36, SRP14, RPL7A, RPL8, SRSF9, KRI1, RPF2, PKM, RPL9, EIF6, PPP1R9B, RPL29, C8orf33, RPL15, MCM3, GRWD1, LARP1, RFC1, HSPA9, RPL13, DHX9, EWSR1, RBM22, PAN3, TSLIG3A, SNRPD2, RPL10A, SF3A1, ZNF326, EIF2S2, PRKRA, RPS11, EBNA1BP2, CHLSN, HNRNPR, RPS3, SYNCRIP, MYO1D, POLDIP3, DDX24, DDX50, DNAJA1, TAF15, RSL1D1, ZCCHC8, PRSS2, RPL3, MRPS22, DNASE2B, NCOA5, UPF3B, RBM10, DDX1, SRSF3, PRICKLE1, SART3, DHX30, MATR3, PHGDH, SF3B1, MRPS14, RPS16, TOP1, NOLC1, HNRNPUL1, KPNA2, SNU13, MRPS31, XPO1, RPL13A, WTAP, NKRF, PPIB, LRPPRC, RBM8A, EXOSC1, ACTR2, HBA1, PRPF19, MYL12A, RBM34, CAPZA1, ATP5F1C, ARPC4, RALYL, HNRNPH3, SAFB, SNRNP40, TMOD3, RPL23, RUVBL2, HMGB2, TOP2A, RAI14, HNRNPH1, ATP1A1, SMARCA5, RPL6, SERPINB12, YTHDF2, TP53, CCDC124, DDX27, RARS1, VIRMA, DDX6, ACTN4, DDX5, RPL26L1, HSPA1A, RPN1, DHX15, KHDRBS1, LMNB1, IMPDH2, SNRPN, SLC25A6, YWHAQ, RPL32, NOP2, PHB1, TPM4, SRRT, PAIP1, RPA1, ATP5F1A, EEF1A1, EPRS1, MYL6, SSRP1, MRPL19, FMR1, RRBP1, RPL12, PRPF6, HNRNPDL, SVIL

Column: ppat.1010835.s008.xlsx-Annotation-DF-1_vRNPs-Gene_Symbol
Genes (266): TCP1, DDX21, KPNB1, IGF2BP1, MRPL15, CSDE1, ACAD9, RPS16, PLG, RPL4, EEF1A2, PCBP2, EIF2S1, H1-5, NSF, HNRNPD, KPNA6, EIF2S2, SYNCRIP, ASNS, SLC25A3, SRSF1, DNAJA3, MRPL10, ACTA2, DSTN, MCM5, FUS, ATP5F1B, EIF3E, PSMD12, NOP58, LARP7, RPL6, RPL12, TPM3, NUDT16L1, RPL17, ATP5F1A, RPS27A, ETFA, CTCFL, MRPL28, H1-1, RPL3, RPS8, CCT2, TUBB2A, KRT5, TRA2A, MVP, TUBA4A, RAB9A, LMNA, HSP90AB1, PRDX1, MRPL46, RPL10, RPL11, HDAC2, HP1BP3, PLEC, PKM, RPSA, RPS14, CCT6A, H1-4, SEPTIN11, CKAP4, UPF1, RPL23A, RPL30, HSPA4L, KRT6A, FAM120A, NPM1, CCT3, H4C9, RPL24, EIF2S3, HNRNPAB, CCT8, RAB34, HSP90AA1, HNRNPM, RPL7A, RPL32, CCT5, RBM12B, PFKP, ILF3, RPS13, NAP1L1, KRT7, SRSF6, PSMC6, RPL5, PARP1, GTPBP4, ZNF326, MATR3, HNRNPA2B1, KPNA2, ACTB, DHX15, UBB, PHB1, TUFM, MRPL44, H3C14, VCP, ACTR1A, G3BP1, STAU1, METTL3, RARS1, RPS11, YBX1, RACK1, YWHAZ, DDX5, EIF3F, RPL14, RPL8, HSPA8, H2BC21, HNRNPDL, RPS3, RACGAP1, EEF2, GSN, DDX17, RPS23, DAP3, DDX6, DBN1, RPS6, MYL12A, PSMD14, RPL9, FARSA, ALYREF, RUVBL1, SLC25A6, EDC4, TUBB3, HNRNPA3, GAPDH, JUP, RPL15, RPS26, CIRBP, RPLP0, TUBB4B, PTBP1, KRT15, H2BC1, PRPF19, VRK1, RPS4X, SF3B3, HNRNPH2, NOP2, DHCR7, ACTG1, DDX3X, H2AC20, RPS27, HSPA9, EEF1G, EEF1A1, SRSF3, ALDH18A1, EEF1B2, RPL36, ILF2, CCT4, KRT3, TUBA3E, MRPL13, FXR1, TIMP3, HNRNPU, ATXN2, RPL13, IQGAP3, RPL18A, SF3B1, CCT7, RBM14, PABPC1, SFPQ, HNRNPH3, MYO1D, NUCLEOLIN, DENR, RPS15A, DDX1, RBM4B, CCDC12, PSMD2, RHOC, KRT8, ATAD3A, PABPN1, RPL7, KIF11, COPB2, HSPA5, MRPL19, RBMS1, HNRNPUL2, RPS3A, NOLC1, LDHA, SSRP1, H3-3A, HADHB, EIF4A3, HSDL2, PSMC2, VIM, ACTN1, KRT12, SMARCA5, COPA, MYH9, ACO2, H1-10, RTCB, RNASEH1, RBMX, ANXA2, RPS25, PPIA, SLC25A5, RUVBL2, HSPD1, UBA1, YWHAQ, RPS2, HNRNPK, MRPS7, CCN1, CDK1, DARS1, RPL10A, ELAVL1, KRT19, EIF4A2, DPYSL3, PTCD3, SEC23B, UQCRC2, TUBA1A, RPS19, ENO1, HNRNPA1, HNRNPR, SRSF7, RPL19, RPL27A, CDC5L, PLRG1, HADHA, SEC23A

Column: ppat.1010835.s008.xlsx-FIG_1F_MCODE-Symbol
Genes (376): PRPF6, ATP5F1B, SRSF6, NKRF, TAF15, TRA2B, RPS6, RPS13, NAA50, KHDRBS1, CAND1, BOP1, LTV1, RPL3, TUBA1B, DHX30, HNRNPC, SLC25A5, RPN1, MRPS22, RPS7, TEX10, RAI14, EXOSC7, MRPS18B, TCP1, MRPL40, RRBP1, RPLP2, RPL13A, RPL7, PHF6, MYH9, SRSF9, RRP8, H2BC13, RPL6, EXOSC6, SNRNP40, RPL12, SNU13, RPSA, LIN28B, FTSJ3, DDX3X, SSBP1, RPS27, GRWD1, HNRNPH1, PRPF8, SF3B2, RBM22, THOC1, TUBA1A, SRRM2, ATP1A1, TMPO, PSMC2, HSPA1A, H4C9, RPS11, RPL7A, DHX9, HNRNPH2, THOC6, NUFIP2, TOP2B, MRPL23, SF3B3, VIM, PTBP1, FAM120A, VIRMA, FXR1, RPS14, RPL19, USP10, GTPBP4, RPS2, FMR1, RPL27A, YWHAE, DBN1, SNRNP70, RPS16, DDX39B, YBX3, THOC2, RPS15, FUS, YTHDF2, HSPD1, HNRNPK, HNRNPU, HNRNPD, BCAS2, SLC25A6, PCBP2, RPS9, SYNCRIP, DDX17, MRPS7, THOC3, RPL11, DDX1, RPL17, EFTUD2, EXOSC1, HNRNPL, IMPDH2, TUBB, CORO1C, CPSF1, SRPK1, RPL10A, LARP1, ACSL3, RPS18, CPSF2, XPO1, XRN2, TPM3, SERBP1, SFPQ, RPS5, RPL27, EEF1G, RBM34, H2BC5, DHX36, HNRNPAB, RPL18A, CDC5L, RUVBL2, PABPC1, NUCLEOLIN, PCNA, HNRNPA3, LARP7, XRCC5, RBMX, RBM3, ACTR3, LIMA1, CASC3, PPIG, PABPC4, KRI1, ILF3, MAGOHB, CAPZB, KIF23, RPA1, RPS8, PRPF4, SNRNP200, H2BC21, SSR3, IGF2BP1, CTCF, SNRPF, RALY, HNRNPDL, HNRNPM, PHB1, PRPF19, SRSF10, SNRPD1, PHB2, MRPS9, EWSR1, MEPCE, MRPS31, ZC3H14, HSPA8, SNRPA1, NPM1, SVIL, RPS4X, RPS23, RPS27A, TUBB4B, RPS25, RPL37A, MYL12A, SNRPA, RSL1D1, MOV10, TPM1, RPL36AL, NOP53, ACAT1, POLDIP3, ACTN4, HNRNPA1, MATR3, CAPZA1, HSP90AB1, SSB, ALYREF, RPL8, ZC3HAV1, H2AJ, EEF2, RPL24, ATXN2L, ZCCHC3, DDX50, ATP5F1C, CPSF4, RPL14, RPL18, NOLC1, HSP90AA1, SNRPN, DDX27, RPL26, NONO, TUFM, SRSF7, NHP2, UPF1, KPNA6, ACTB, SMARCA5, RBM25, DARS1, H2AC14, RPL28, NCBP2, MYL6, FBL, FXR2, HNRNPA2B1, BYSL, RPL9, MRPS14, SART3, ACTG1, RPL23, MRPS27, LSM12, DDX41, DHX15, MRPS23, RPL30, HNRNPA0, SF3B1, EIF4A1, GNL3, RPL23A, MCM3, SRSF3, G3BP1, IARS1, SRSF1, RBM39, RBM8A, HELZ, NOP58, H1-4, PAIP1, RPL36, UBA52, HNRNPF, MYH10, RPS19, NCBP1, PPP1R12A, MRPL4, NOP56, XRCC6, RAB7A, YBX1, TOP1, SF3A1, IGF2BP2, NOP2, ATP5F1A, RPL4, RBM14, EPRS1, TARDBP, RPS17, ARPC4, PPIA, SRRT, G3BP2, RPS3, PRDX1, MRPS35, PNN, SART1, ATXN2, RPL32, IGF2BP3, HNRNPR, YWHAQ, UPF3B, RRP1B, EIF6, HNRNPUL1, LUC7L2, EEF1A1, YWHAZ, FIP1L1, RPS26, RPL13, ATP2A2, DAZAP1, SNRPD2, RPL5, SNRPD3, DDX6, THRAP3, TP53, PPAN, ELAVL1, RRS1, CHTOP, PKM, RPL15, HSPA9, EXOSC5, PABPN1, LUC7L3, STAU1, WTAP, DNAJA1, RPL10, DDX21, RPS24, RPL35, PPP1CC, TRA2A, RPS20, RBM28, NIFK, RPL31, PPP1CB, DDX18, RPS3A, SRP14, RPL22L1, CLTC, RBM15, RPLP1, RACK1, ILF2, RPL21, LARP4, DDX24, H1-2, ACTR2, MYBBP1A, EBNA1BP2, GAPDH, ZC3H11A, TOP2A, EXOSC9, RNPS1, KPNA2, RPS12, MYO1C, PTCD3, TFCP2, NCOA5, EIF4A3, ARPC2, PHGDH, DKC1, RPL29, PELP1, RPS15A, DDX5, PARP1
